Paper: PMC4546612
Gene lists read by software from the paper's tables and supplementary files (Rummagene). Names were converted to human gene symbols, whatever the organism studied; row order is not kept.

Column: pone.0135171.s003.docx-0-Unnamed_0
Caption: Table 3: modification details and justifications. The resulting performance matrix can be found in **S2 Table**  Performance matrix of the model adapted for Switzerland.(DOCX)  Click here for additional data file
Genes (7): INTS10 INTS11 INTS12 INTS5 INTS7 INTS8 INTS9
